Source: Rummagene, which extracts columns of genes from supplementary tables. Genes are given as human symbols even where the study used another organism, and not in the table's order.

Genes (2043): PYM1, EIF3M, XRN2, NUP155, PAPSS2, USO1, RHOG, FGG, ARHGDIB, NPEPPS, RPL30, DELE1, ACOX1, PRKAR1A, FAF2, DCTN1, SSB, HADH, HIBCH, VTN, KHDRBS1, RPL36, TNS1, SEC22B, MLEC, RPL4, FLG, ZFPM2, UBAP2L, MAP4, PLP2, CEACAM6, EXD2, HSD17B12, KIAA1217, MYO18A, GAPDH, RPL27, ARL3, S100A7, CAT, PDLIM5, PTP4A2, RIGI, FUT8, ANKH, ANXA6, NDUFB9, MXRA5, CCT5, RPS6, SLC27A2, H1-3, ATIC, TTN, ARF4, SGSH, RPL8, COX20, GSTO1, COL8A1, OAT, RHOA, TXNDC5, HMGN2, PSMD11, KRT82, GOT2, TMX1, RAB10, FMNL1, C7, TJP2, IDH3G, YWHAH, ARL8B, SCO1, CRYAB, PSMD7, OAS2, DDX6, LIPE, SNX18, PTGFRN, TXNL1, LAD1, YWHAB, GPS1, DPP3, PPP2R5D, DES, MVP, LIPC, MCM3, ISG15, DNAJB6, WDR1, ARL6IP5, PRG2, HID1, HNRNPU, MARCKSL1, MCM7, ENO2, CCT7, EML2, CNOT12, ACSS3, ACADVL, SERPING1, IVD, PHGDH, FH, RPL27A, RUVBL2, DNAJA4, AGL, RPL35, ATP5F1C, PPT1, TMT1A, SOD3, MGP, LAMP2, A2ML1, SUMO3, TPI1, TIMP3, LGALS3, SLIT2, MGLL, CORO1A, RDX, VAPB, CMA1, SNRPD2, TOP1, GBP1, OSTC, STAT3, UTY, BSG, RGS10, CYP2A6, NDUFS3, DCPH1, DPT, LRRC59, ALAD, GCN1, APRT, FGB, DYNC1LI2, PRDX4, PLD3, CLIC6, JAKMIP3, MSH6, MFAP4, DDB1, TIAL1, MYH10, TPD52L2, SEPTIN11, USP39, SUMF2, RAB5A, PFKL, KNTC1, ACSL3, CFL1, OGFR, SLC35F6, ANXA13, CP, RPS8, COPG1, PRSS3, TOMM70, COL7A1, SND1, PDCD6, LGALS3BP, NUDCD1, RPL14, PGR, ANO10, DDR2, EPHX2, ACSM1, ERLIN2, NADK2, ACTB, CD74, PYGB, ERP44, NIPBL, EHD4, NID2, HTRA1, TPM1, RPL31, MYO3A, RACK1, RPL23, ANXA3, MACROH2A2, CPS1, RAB5B, SRPRB, PAICS, RAB14, VDAC3, KRT7, CRYZ, AGT, ANXA8L1, DNAJC10, DAZAP1, KRT9, HNRNPAB, SERPINA3, CAPG, GASK1B, SUB1, RPS4X, ALDH2, EEF1A1, SLC25A4, CNN1, SSR4, A2M, SLC39A6, FXR1, ARL6IP1, ANPEP, TKT, KRT75, SERBP1, TUBB6, PRKACB, CLIC4, CCT6A, ACO1, LANCL1, RPL34, ACTR3, CHI3L1, ZZEF1, MAMDC2, TSFM, MUC1, COL3A1, HP, LRRC47, HADHA, ASAH1, RAC1, SUPT16H, PAPSS1, PAFAH1B3, FKBP5, FAM120A, PSMD6, FUBP1, ITIH4, RUVBL1, COPA, MYL9, COL4A1, HCFC1, FBN2, HACL2, CS, PTMS, AGR3, HNRNPUL1, ITPRID2, KIF16B, BST2, KRT3, CPA4, CLPTM1, PLGRKT, YWHAQ, EIF2S1, EIF2B4, GSR, NDUFA9, PPP5C, SRP68, FABP4, STIP1, PSMC6, TMED4, SDC1, DGLUCY, RPS26, BCAS1, PSMC5, MSN, PHB1, STAU1, VCAN, JPH2, IFIT3, CSTB, PI15, EPB41L2, RAB13, RCN3, TTC39A, DBNL, UBR4, NAPA, SRSF3, LTBP2, CACYBP, LBP, DDX1, SLC44A1, CLEC3A, AIFM1, RPL12, TALDO1, CAPZA1, KRT6B, GFM1, TYW2, HMGB2, MRAS, UCP1, PPM1G, BPI, AP1B1, HPRT1, RPS13, TLN1, RRBP1, ARHGDIA, RANBP2, PTGIS, MAPRE1, PABPC1, PCNA, QDPR, IDUA, HPD, RPL11, DDI2, ADH5, AMACR, TMEM132A, PRKAR2B, VAT1, CHDH, MCM2, CAMK2D, SEC23A, LETM1, ST13, PCMT1, SEMA4C, DDRGK1, ARHGEF1, AASDH, APOD, SFRP1, USP7, IQGAP1, LANCL2, RPL6, APOL2, COL17A1, PRDX1, TIMM44, DBT, C8B, PPP1CA, ANK3, HLA-DRB1, RPS5, APCS, SAFB, HNRNPH3, EHD1, UGT2B28, EIF5, MAGED2, CYP2A7, SF3B1, TBCA, RARS1, SEC31A, SUPT6H, DSG1, TDRD9, SERPINB1, RBM39, CERS2, RTN3, CPPED1, COG5, TADA2B, CFH, PEPD, HK1, PSMD12, VPS35L, PPIB, MIA3, ETHE1, ACTR2, GLOD4, VPS45, COL1A2, TXN, SEC24B, RBBP4, AHCYL1, ME1, UAP1, TST, MYLK, MPO, PTGES3, ANXA11, COL6A2, DNAJC1, PRKAR2A, MAPK10, AK2, TMPO, NID1, EHD2, PYCR1, TCEAL3, PC, UGGT1, COLGALT1, MCM6, ZNF326, DPYSL2, NAA15, SUGP2, BOD1L1, PIGR, CAPN1, UBA6, ARFGAP3, CCT4, NARS1, TUBAL3, ALDH1A1, STARD10, H2AC20, ECI2, GLA, ENTPD5, SPATA20, CTPS1, MCM5, CKB, COMT, PARP1, ATP2B1, PIP, PFN2, GOSR1, DSC1, GLYATL1B, MX1, RTN4, CUL2, C15orf62, DDX19A, ANK2, DCTN2, COL5A2, UGDH, NASP, HSD17B4, SNRPD3, HSPH1, ERP29, KRT17, MFGE8, RPL38, COL16A1, YTHDF3, MBIP, CMAS, VAPA, KRT85, SCIN, DIABLO, NUP160, HARS1, CTNNA1, TBCB, PGM2, MOGS, SFXN1, NVL, BCL2L13, SFXN2, MATN2, ATP2A2, RAC2, ANK1, H1-10, ADH1C, ALDH4A1, ETFA, PSMC2, MYL6, CYB5R3, GDI1, ACTR1A, GPX4, ABHD10, VIM, NNMT, DNAJA2, SYPL1, NOSTRIN, PBXIP1, CORO1B, CCDC6, ATP5PO, C4BPA, MMS19, H1-4, BCAT2, CLDN3, SNRPD1, CCL28, RAB7A, TARS1, DNAJC11, ECHS1, JUP, ACTL8, MNDA, DSP, EZR, HPX, TEX10, COL11A1, PSPC1, PSMA3, CNN2, CD81, MGST1, CAPN2, LMNB2, THUMPD1, NUP93, TNRC6C, MYOF, LUM, SERPINA1, EIF3H, GATD3, LSR, NHERF1, TINAGL1, PIP4K2C, RAP1B, SACM1L, EXOC4, U2AF1, HLA-C, HEXA, MUC5B, ANP32B, COPZ1, RAB8A, SF3A3, ZC3HAV1, GNAI3, ALDH5A1, TMEM119, PPOX, KMO, SUN2, TBC1D9, RPS20, MYADM, RPS19, NOP2, PLOD3, RAD23B, UPB1, SMC1A, CLCC1, ITGB4, STK3, C1QC, TMTC3, OAS3, TPM4, PITRM1, DNAJC13, SFN, ALCAM, LAMA4, KTN1, LAMA3, PDLIM7, STIM1, ZC3H4, RAB2B, STT3A, EEF1A2, FAM193B, ITGB1, TMIGD1, LAP3, IARS2, TBCE, SNX5, ACOX3, VAMP3, YBX1, SERPINC1, PKP1, PDIA3, CCAR2, NIBAN1, FBLN2, AHSA1, HNRNPC, LAMC2, KRT84, SCP2, DNAJB11, SERPINH1, PFKP, H2AC6, CRABP1, AHNAK, HMGB1, GGT5, SMOC2, SARS1, MYL12B, LTF, APMAP, NPM1, SMAD2, TBC1D24, SRPX2, APOA4, IQGAP2, RAB3GAP2, COPB1, PLIN3, ETFB, PROM1, SUCLG2, ZFR, TUBB4B, RPL3, PGRMC1, HRNR, ARFGEF1, ISOC1, ATXN2L, WASF2, ATP13A1, ATP1B1, EIF5AL1, ALDH3A2, CBX3, RPL13A, LRP2, THRAP3, DIS3, SF3A2, SLC35B3, LOXL3, ALB, SH3PXD2A, POR, PRDX6, UBA52, HIBADH, EIF4A1, RBMX, FN1, HNRNPK, SCFD1, RO60, GSS, SEC13, RALY, H1-5, PTRH2, DENND1B, RRP12, PTBP1, FBLN5, SNRPB, TF, ATP1B3, PCYOX1, LASP1, LCN2, TSPAN13, LAMA5, GNAS, SPTB, OLFML1, IGFBP7, PCID2, FDXR, SDC4, UQCRFS1, H2BC12, RPS7, RAB35, RTCA, PPIA, ABCD3, GPX3, COMP, LAMB2, FBP2, LXN, CPT2, NUMA1, CD59, PLEKHH1, PMM2, IRF6, SEMA5B, PAFAH1B1, NQO1, KRT8, RPL9, RAD50, RNF213, TRPS1, SPTBN1, LPA, BGN, NONO, SSR3, EIF1AX, KNG1, NAT1, MACF1, PHKG2, ACADSB, RPS12, DECR1, FDPS, RER1, SLC25A13, GSTM4, AZGP1, COX4I1, FERMT3, SPRR2D, TIMM50, RADIL, CENPE, NME1, FBN1, MMP9, GPD2, FLNA, APOA1, SEPTIN9, HLA-A, AEBP1, OGDH, GNB1, FIS1, ERH, LIG3, PRKDC, AGR2, PDLIM1, FERMT2, PGM1, EIF4G2, ANXA7, SQOR, CD55, SERPINB8, PLA2G7, SORD, RANGAP1, CTSD, PARP4, DDX47, RNPEP, NT5E, RPSA, SH3BGRL3, PDIA6, ALDH18A1, SHMT2, SMARCA5, XPNPEP1, ARHGEF2, STT3B, SLC1A5, TGFBI, TM9SF4, SERPINA4, TNC, SLC25A3, KPRP, PTPRF, ITIH3, TGM2, HEATR1, COPB2, ALOX15B, CCT2, ACLY, SNX27, PWP2, GSTM1, PRXL2A, CDC37, FAM3C, SF3B6, RPA1, NES, CD14, SAMM50, SFPQ, MDH2, ZC3H13, PRELP, EBP, NSUN2, RPN1, DHRS7, SYNM, AP2M1, CCDC183, LAMB3, DDX5, ABHD14B, GDAP1, KRTAP11-1, PUF60, KPNA4, THBS1, ERGIC1, MEPE, ABHD11, MCTS1, CLUH, LACRT, ACOT7, FBLN1, SPTAN1, NOLC1, NAGK, TMED9, KIF5B, IDH2, PSMB5, SNRNP200, ATAD3A, PML, HDAC1, NANS, SLC44A2, CEP164, MLPH, TTR, TXLNA, RPS28, TSPAN1, AFM, CCDC80, TES, PSMD4, USP14, MYOT, PPA1, EIF4G1, RPLP0, LMCD1, SNRPB2, PGLYRP2, KIF13A, HRG, TACO1, CTPS2, SDR16C5, RTCB, TUBA3C, HACD3, PSAP, PARK7, PLEC, RAB11A, CMBL, PKP3, LMAN1, BKGD, PRKD2, HSPA8, KYAT3, ILF3, CAPZB, MAGEA10, RAB21, RAB1A, TMX2, PTPN1, ALDH1B1, RABEP1, DSTN, SBSN, DNM1L, ALG3, CRAT, MYO1B, GPI, COPS3, HNRNPDL, RNF224, ETF1, RABL6, NCLN, ADAR, TYMP, HUWE1, PDIA4, KRT16, CIRBP, HNRNPF, HSPG2, STEAP4, ADRM1, EXOC2, TPD52, RAP1GDS1, MZB1, FKBP8, AIMP1, XRCC6, XRCC1, NOP56, MYH14, DCXR, EML4, GUF1, XPOT, UBE2D3, VPS35, STAT2, AASDHPPT, CD109, SPP1, FKBP15, SMARCA4, NDUFS2, HM13, CRYM, ADH1B, PAFAH1B2, BLMH, SORBS1, DEK, MYO1C, APOH, DNPEP, EIF4A2, SLC25A1, C1QBP, SEMA6C, CSE1L, SNCG, TWF1, VIP, SPRR1B, HADHB, DARS1, VCP, PLAA, SLC3A2, SERPINB12, EIF3F, ACTBL2, ALDH7A1, RPL37A, BAG2, ARF6, VDAC2, COXFA4L3, CDC42, GSTM3, RHOT2, IGF2R, CISD2, BROX, LAMC1, CNDP2, CTNNB1, FBP1, PSPH, IDI1, ADD1, INF2, MARS1, DDX3X, MCCC1, ATP5F1A, LRPPRC, HSD17B7, UBA1, DDX42, ERAP1, BLVRB, GLYR1, THBS2, CA1, CPB1, ARFGEF2, GOLPH3, MTHFD1, PSMD3, GALNT3, CLN3, XRCC5, USP5, MECP2, PDE5A, DNAJA1, GSN, RDH11, FARSA, RPS15A, KRT35, ITGB2, NNT, ORM1, RABAC1, ILF2, HSP90AB1, EIF4B, ECPAS, CSNK1A1L, ALDH6A1, AOC3, NDRG1, MGST3, LGR4, CYRIB, ME2, SERPINB6, PCOLCE, NAP1L1, JAK3, KRT86, CAND1, CHTOP, OSBPL8, YWHAG, PPP2CB, FHL1, SFXN3, GULP1, CENPV, SERINC3, FAM221A, LPP, EFHD1, PRPF19, PRKAA1, FKBP4, BLTP3B, CTBP2, TPM2, NUP98, LTA4H, ASPH, LMTK2, CALM1, H1-2, PPP1R7, LMNB1, RPL10, CALML5, TPSAB1, PSMB2, MARCKS, HSPA6, UBQLN2, RPS16, NEK5, KCTD12, MDH1, CLU, RAB22A, CD68, KRT2, NOMO2, PSMB4, ANXA5, MYBBP1A, STXBP2, RPS14, ACAD9, FMOD, ACP2, OCIAD1, EPB41, ARMCX4, VWA5A, SMC3, EVL, MYBL2, DHCR24, ATP5F1B, ATP9A, MTAP, FSIP2, PICALM, TOR1AIP1, VPS41, POSTN, DNMT1, NDUFV1, SET, IRF2BPL, LRRC15, OXCT1, KRT27, GOLPH3L, CYC1, COL1A1, NDNF, ATP5MG, ECI1, HMGCL, RPL10A, PPL, FUS, UBA7, QSOX1, CAVIN1, AKR1B15, CD36, TMEM214, SLC35B2, FABP5, TXNRD1, SEC24D, DDX60, DCN, GPHRB, SERPINF1, CYBRD1, ACOT1, ALDOC, AP1S1, PRSS23, SCCPDH, RAB5C, PRDX2, ACAA2, SFRP4, PCBP1, DLAT, SRSF6, AFG3L2, DPM1, INHBA, ALDH9A1, APEH, RPL32, G6PD, AIP, CYB5A, C1QA, CBR1, RAD21, PDLIM3, EIF2S3, WDR11, PSMC3, DRG1, TM9SF3, MAVS, ATP6V1B1, TCEA1, GGCT, KRT80, COL4A2, CPNE3, ARPC2, CXCL13, SLC25A35, PTK2, ENPP1, MEST, RPL22, NAT10, ZW10, STX12, MYH4, H2AC21, HMGCS1, DHX15, TARS2, CUL3, H1-0, GLO1, FABP7, FARSB, AKR1A1, TBL2, CAV1, IMPDH2, PSMA6, GSTP1, VMA22, ARFGAP2, SLC2A10, SNU13, CALU, FSCN1, ACTN1, MAT2A, KRT83, ACSF2, ARPC1A, TUBA1C, HP1BP3, TMED2, SLC29A1, IFI16, PXDN, SF3B2, PLG, ITIH2, ABRACL, NAXE, KRT13, HNRNPA2B1, MAOA, ASS1, LAMP1, LRBA, NCEH1, THOC2, ARPC3, TMEM63B, ALDH16A1, DDX21, DPYSL3, STAT1, NIT2, AMPD3, RETREG3, GFPT1, NELFB, HNRNPM, GOLGA2, ITIH1, TOP2A, HNRNPH2, PDCD4, VASP, CDH1, DDOST, MARK2, CD163, EFEMP1, VPS26A, EGFR, IDH3A, C8A, VPS4B, CYP1B1, HBD, FTH1, ARL1, SHPK, SLC25A22, AFDN, SEC23B, GANAB, GLYATL2, EPHX1, FLNC, RECQL, RPS24, SOD2, CKAP4, GC, GUSB, TFPI, KRT38, BAX, SRP14, HNRNPA1, DBI, RPL19, STOM, ASL, PRRC1, GSPT1, TICRR, ZMPSTE24, TPP1, NIPSNAP2, PYGL, HMGN3, SRRT, MRPS35, TOM1, PTMA, ZC3H11B, AP3B1, BCLAF1, MDK, DNAJC3, SELENBP1, CUL4B, COG3, CALR, AKR7A3, ATP6V1E1, GPD1, GATM, GNB2, ARFIP1, IGF1R, TUBB3, SEC63, GPC1, TAGLN, GEMIN5, RAB2A, MYDGF, FAHD1, EWSR1, IMMT, SRI, AHCY, DDX18, DYNC2H1, LMAN2, ATP5MF, DYNC1H1, KRT19, RPL5, NUCB1, AKR1C1, OPLAH, C8G, CERS4, F13A1, VKORC1, APOB, NAMPT, FLNB, COQ8A, DYNC1LI1, NMT1, PTK7, CAPNS1, IDH3B, PARVA, COL18A1, CYCS, TMEM109, PDE12, RPL15, ATP6V1H, KRT77, MCAM, MRPL44, GDPD3, ENO1, PDHB, CAVIN2, TMED7, TKFC, RPL24, ACADM, ANXA1, SLC2A1, COL6A1, VCL, LRATD2, SRM, AARS1, SEPTIN2, ACAT1, BLVRA, GGH, PYCR2, HMGCS2, ATXN10, MYO6, ARF5, MED1, CYB5R1, CRABP2, EIF3B, COL10A1, ATL2, ELOVL1, PI16, IRF2BP2, RPL23A, DPP7, BCAP31, GNAI2, EIF3G, LARS1, ARFGEF3, NUDCD2, RCC1, RAB1B, SLC75A1, BCAM, NOP58, SEPHS1, ARHGAP21, DDX17, PA2G4, TRIM25, SCARB2, DHRS7B, USP9X, SEZ6L2, ANG, AHSG, PPP6R3, GMPPA, DNM2, TMED10, LMNA, F11R, TPR, CORO1C, UMPS, MCM4, TRIP13, TNPO1, REEP5, EIF4H, CFAP46, IPO7, TPM3, ARCN1, CILP, RPS10, RANBP1, HMGB3, HSPD1, LCP1, CROT, KRT78, GLB1, KRT4, RPLP2, EEF1G, P4HB, C3, HBG1, SLC1A4, SLC4A1, EFTUD2, PODXL, DSG2, RANBP10, CLASP1, RPL18, API5, LAMTOR1, MAPK3, IGLL5, HSPA5, XPO1, PTGR1, ERMP1, KRT15, SNRPE, ILK, UBE4B, HSP90B1, HNRNPD, ENDOD1, ERO1A, PRX, SSRP1, YARS1, PTPA, IGFALS, C9, KRT14, CKM, CYBB, GALNT6, ATP1A1, GOLT1B, FAF1, KPNA2, TCERG1, HSPA4, FUCA1, PCBP2, PSMC1, MMP2, SF1, UBE2V1, SAMHD1, SLC35A1, NT5C3B, SRP72, ALDH1L2, KRT10, GNPNAT1, DCLK1, NCBP1, SNRPA, CDK2, CAPS, SDHA, SHTN1, HNRNPUL2, MAP1B, ABCC11, DRG2, DERL1, EIF5B, VPS13D, VAMP8, AKR7A2, ADSS2, OCIAD2, F2, PLPBP, PDHA1, TWF2, KPLCE, IPO9, SPP2, TECR, CASP1, PSMA2, EIF2AK2, SMARCC2, CHD4, CDV3, LIMA1, CPA3, ADSL, LGALS1, EPCAM, SNX1, ERBB2, ASPN, MAP2K4, IRAG1, CPT1A, PRSS56, AKAP12, GNA13, G3BP2, PON2, TM9SF2, PDK3, CLTC, BANK1, EIF3A, HLA-B, POTEE, ARF3, GDF11, SERPINB5, NUCB2, CLIP3, ROR2, GTF2I, CNPY2, DIDO1, ZNF691, NUDT21, PRDX3, GMPS, UQCRC2, PABPN1, PPP2R2A, SRPX, DARS2, U2SURP, IPO5, NIF3L1, HDHD5, DERA, COL5A1, SART3, EPHB3, PAK1, MYO1D, VWF, NACA, CRIP2, SF3B3, RPS3, YWHAZ, CCDC126, RHOC, AGRN, CSRP1, GALNT7, IDE, FASN, ACSL1, COTL1, RPL21, PTDSS1, CALD1, EPB42, ELN, PRPF4, DDAH1, PRDX5, PSMA5, PPP2R5A, LCN1, CX3CR1, ARPC5, EMILIN1, TACSTD2, PDS5B, MACROH2A1, DCD, RFTN1, CLINT1, QARS1, KARS1, TMSB10, S100A8, DDX46, FAH, BTK, COL12A1, CTSZ, HEBP1, TEX2, STMN1, SLCO1B3-SLCO1B7, MRPL15, DHCR7, GLUL, PGD, MRI1, RTN1, BNC1, SRSF2, IDH1, PEX11B, HSPA9, P4HA1, SPR, DHX9, MAPK1, GLS, PSMD5, RALA, THY1, SRRM1, BUB3, KPNA5, RIC8A, UFL1, PSMD13, DNAJC18, UGP2, G3BP1, CD2AP, LUC7L2, SPTA1, SLC25A5, AP2A2, SEC61B, RNASE3, NEB, HDLBP, TSPO, PYCARD, CAP1, GSTM5, SAMD9, GRK5, PRKCD, PEBP1, SYNCRIP, PLS3, BAZ1A, AACS, TUBB2A, CNOT1, PRPSAP1, TBC1D5, PLIN1, TRA2B, KRT5, FLG2, ELAVL1, C1S, FTSJ3, ZC3H15, USP8, EPPK1, CRNN, TUFM, NIPSNAP1, HBB, NME2, PPP2R1A, MUC6, PPA2, PPID, GDI2, AP1G1, STAM2, DNAJB1, LCK, TFRC, ARRB1, PTX3, LRRK2, PSMA8, CTNND1, PHLDB2, REPIN1, S100A11, IFIT1, MAP4K4, S100P, NUP210, CCDC47, FTL, GNA11, COASY, A1BG, MIOS, ANXA2, GARS1, REEP6, PRMT5, ARHGAP1, CXCL12, TMEM33, SAR1A, RAB6A, IFITM2, ICAM1, GSTK1, PSMA4, RSL1D1, DMBT1, ABAT, CD44, CGN, RSU1, UBE2N, LPCAT3, PLOD1, ARVCF, CD5L, ARPC4, LYZ, ANXA4, EIF2S2, HPGD, RPS23, CYP4X1, PI4KA, UBA2, XPO5, CYP4Z1, UQCC3, TLN2, PREP, MSH2, NCAPD2, LAMB1, PGK1, DLD, GMPPB, GPRC5A, UNC45A, ARHGAP35, OLFM4, RSPRY1, TOP2B, CPNE1, ATL3, MGAT4C, S100A10, DOP1B, S100A1, SUCLG1, CPOX, NACA2, RPL29, ACTA2, GHDC, AMBP, PSMB1, SCYL1, MAT2B, ATP5PB, SRSF7, PKM, SH3BGRL, KHSRP, PNPT1, PRMT1, KRT71, RPL7, ABL1, CA2, FNDC1, TMEM205, EIF3CL, TRAP1, CNN3, NIBAN2, TSR1, SCAMP1, GPD1L, SEC61A1, HMGN1, VDAC1, HNRNPA0, CANT1, CHMP4B, RTRAF, RASA1, TARDBP, NAGLU, JCHAIN, DSG3, PELP1, DLST, ATP2A3, LONP1, HIP1R, PCDH7, BPIFB1, SERPINA5, BZW2, CYP51A1, DHRS2, DSC2, H2AZ2, ANP32A, PSMD2, ANP32E, UPF1, RBM14, KRT1, HNRNPA3, TNN, NUCLEOLIN, LPCAT1, HSD17B10, SCD, HDGF, CTSG, PGAM5, TMEM11, MAOB, ALK, EEF2, SLC5A6, AK3, PSMD1, INPP5F, ARPC1B, ATP6V1B2, GLUD1, SPTBN2, SOD1, KLHL1, HNF4A, MATR3, PSME3, PLIN2, ENAH, FGA, THOP1, GRB7, ELAPOR1, SRSF1, TUBA4A, HBE1, PDS5A, CPSF6, TMCO1, AKR1C2, MPZ, ATP6V1A, CDK5RAP3, RCN1, TUBB4A, DAP3, COL14A1, AP3D1, KRT18, MLH1, CA11, ASNS, ESYT1, MAL2, CDKN2AIP, ARFIP2, ESRP1, PRKCSH, MVK, SF3A1, TRIM28, KPNB1, RPL36AL, S100A6, MMUT, COCH, MFAP2, ACAA1, FLOT2, TTLL12, NKX3-2, LRP1, PGRMC2, PGAM1, NME3, NEK11, PALLD, RPL13, PREX1, EMD, OSBP, TAGLN2, CAPRIN1, STOML2, OLA1, COL6A6, RPS11, SERPIND1, UQCRC1, COL6A3, SEPTIN7, KIF13B, CCT3, INPP4B, LRRFIP1, CAD, KRT6A, EIF3E, MINPP1, TCP1, SEC24C, GRHPR, RPL26, H2BC21, RAN, CDIPT, ITGAM, PCCB, APOE, MTDH, MCCC2, EPX, NEK9, PABPC4, RMND1, ASPSCR1, DMD, DKC1, LDHB, HSPE1, HDHD2, AIMP2, TMEM165, SLC25A11, MYH9, ACO2, ABCD4, RPL28, COL15A1, TPRG1, MRPL4, SORBS2, PPP1R1B, SKIC3, WARS1, CAPZA2, PFN1, GOT1, FARP1, RAB18, HSPB1, ACAD8, HSPA2, PLIN4, PHB2, TMED3, ALDOA, BMP3, EPRS1, AK1, GK2, MRC2, RPL17, KYNU, RBM3, CRYBG1, DBN1, ITPR2, PPP1CB, HSP90AA1, RPS27L, PDCD6IP, S100A9, CSNK2A1, UBXN4, ARG1, VKORC1L1, TPGS2, RPL18A, EIF3L, KRT36, SUCLA2
Column: 41467_2025_62486_MOESM4_ESM.xlsx-Data_2b_-_Protein_ID_and_quant-Unnamed_18; 41467_2025_62486_MOESM8_ESM.xlsx-Supplementary_Data_2b-Unnamed_18

Paper: PMC12368202 (part 1 of 3)
